Paper: PMC9940314 (part 2 of 2)
Gene lists read by software from the paper's tables and supplementary files (Rummagene). Names were converted to human gene symbols, whatever the organism studied; row order is not kept.

Column: Table_3.xlsx-PIGR_epthelial_cells-gene
Caption: named each according to the most significantly expressed genes ( Figures 3A, B ; **Supplementary Table S3**)  Click here for additional data file
Genes (152): ACP3, ADI1, AGR2, AGR3, AKAP9, APP, ARID5B, ASS1, ATP1A1, ATP1B1, AZGP1, B2M, BCAP29, BLOC1S1, BRI3, CALM2, CALR, CAT, CCNI, CD164, CD47, CD74, CFD, CIB1, CKB, CLDN3, CLDN7, CRABP2, CRACR2B, CRYM, CST3, CTNNB1, CTSB, CXCL1, CXCL17, CXCL2, CYBA, DCXR, DDX17, EHF, ENTPD5, EPCAM, EPHX1, ERP29, FAM3D, FCGBP, FKBP2, GCC2, GDF15, GLUL, GNPTAB, GOLGA4, GOLGB1, GSTA1, HEBP2, HERPUD1, HLA-A, HLA-B, HLA-C, HLA-DRA, HLA-DRB1, HLA-E, HNMT, HSP90B1, INSR, JCHAIN, JTB, LCN2, LGALS3BP, LRRC75A, LXN, LY6E, MARCKSL1, MMP7, MT-ATP6, MT-CO1, MT-CO2, MT-CO3, MT-CYB, MT-ND1, MT-ND2, MT-ND3, MT-ND4, MT-ND4L, MT-ND5, MUC1, N4BP2L2, NANS, NEDD4L, NUCB2, ODF2L, OLFM4, PDCD4, PDIA3, PHPT1, PIGR, PLAAT4, PLPP2, PPP1R1B, PSAP, PSMB8, RABAC1, RAMP1, RARRES1, REXO2, RGCC, RHOC, RHOV, ROBO1, RPS27L, RRBP1, S100A13, SAT1, SCAND1, SCCPDH, SCGB3A1, SDC4, SEC62, SELENBP1, SELENOM, SELENOP, SERP1, SLC44A4, SLPI, SMIM14, SPINT2, SSR4, STARD10, TCEA3, TECR, TFF1, TIMP1, TM9SF3, TMEM238, TMEM54, TMEM59, TNFSF10, TPD52, TSPAN1, TSPAN3, TSPAN6, TSPAN8, TSTD1, TTC3, VMP1, WFDC2, WNT5A, XBP1, YPEL3, ZFP36L1, ZFP36L2, ZG16B

Column: Table_3.xlsx-PIGR_epthelial_cells-pct_diff
Caption: named each according to the most significantly expressed genes ( Figures 3A, B ; **Supplementary Table S3**)  Click here for additional data file
Genes (153): ACP3, ADI1, AGR2, AGR3, AKAP9, APP, ARID5B, ASS1, ATP1A1, ATP1B1, AZGP1, B2M, BCAP29, BLOC1S1, BRI3, CALM2, CALR, CAT, CCNI, CD164, CD47, CD74, CFD, CIB1, CKB, CLDN3, CLDN7, CRABP2, CRACR2B, CRYM, CST3, CTNNB1, CTSB, CXCL1, CXCL17, CXCL2, CYBA, DCXR, DDX17, EHF, ENTPD5, EPCAM, EPHX1, ERP29, FAM3D, FCGBP, FKBP2, GCC2, GDF15, GLUL, GNPTAB, GOLGA4, GOLGB1, GSTA1, HEBP2, HERPUD1, HLA-A, HLA-B, HLA-C, HLA-DRA, HLA-DRB1, HLA-E, HNMT, HSP90B1, INSR, JCHAIN, JTB, LCN2, LGALS3BP, LRRC75A, LXN, LY6E, MARCKSL1, MMP7, MT-ATP6, MT-CO1, MT-CO2, MT-CO3, MT-CYB, MT-ND1, MT-ND2, MT-ND3, MT-ND4, MT-ND4L, MT-ND5, MUC1, N4BP2L2, NANS, NEDD4L, NUCB2, ODF2L, OLFM4, PDCD4, PDIA3, PHPT1, PIGR, PLAAT4, PLPP2, PPP1R1B, PSAP, PSCA, PSMB8, RABAC1, RAMP1, RARRES1, REXO2, RGCC, RHOC, RHOV, ROBO1, RPS27L, RRBP1, S100A13, SAT1, SCAND1, SCCPDH, SCGB3A1, SDC4, SEC62, SELENBP1, SELENOM, SELENOP, SERP1, SLC44A4, SLPI, SMIM14, SPINT2, SSR4, STARD10, TCEA3, TECR, TFF1, TIMP1, TM9SF3, TMEM238, TMEM54, TMEM59, TNFSF10, TPD52, TSPAN1, TSPAN3, TSPAN6, TSPAN8, TSTD1, TTC3, VMP1, WFDC2, WNT5A, XBP1, YPEL3, ZFP36L1, ZFP36L2, ZG16B

Column: Table_3.xlsx-KRT15_epthelial_cells-gene
Caption: named each according to the most significantly expressed genes ( Figures 3A, B ; **Supplementary Table S3**)  Click here for additional data file
Genes (228): ABCC3, ABHD5, ADM, AHI1, AHNAK, AKAP13, ALDH2, ALDH3A2, ANKRD11, ANKRD12, AOPEP, AQP3, ARGLU1, ARID1B, ARID4B, ARL4A, ASH1L, ATP1B3, ATRX, BAIAP2, BAZ2B, BBX, BCAM, BNIP3, BOD1L1, BPTF, BTG1, BTG2, BTG3, CCND1, CCNL1, CD44, CD81, CEMIP2, CFH, CFLAR, CHD2, CHD4, CHD9, CIRBP, CLCA2, CLDN1, CNOT4, CSTA, CXADR, DDB2, DDX24, DDX3X, DDX5, DEK, DHRS3, DSP, DST, DYNC1H1, EEF1D, EIF5, ELF2, ELF3, ERICH1, ETS2, FAM133B, FBXO32, FHL2, FLRT3, FNBP4, FOS, FOSB, FOXP1, FUS, GPBP1, GPRC5A, HNRNPU, HOOK2, ID1, IFI16, IFITM2, IFITM3, IFRD1, IL18, INTS6, IRF1, IRX3, ITGA2, ITGA3, ITGA6, JUN, JUND, KANSL1, KDELR1, KDM6B, KDSR, KLK11, KMT2A, KMT2E, KRT15, KRT16, KRT5, LAMB3, LIMA1, LMAN1, LMO7, LRG1, LRRFIP1, LTBR, LUZP1, MAML2, MAST4, MBNL1, MDM2, MDM4, MEIS2, MIDN, MKNK2, MME, MPHOSPH8, MSI2, MT-ATP8, MT-ND6, MYADM, NASP, NDRG1, NFIA, NFIC, NKTR, NSD3, NSUN6, NTN4, NUFIP2, NUPR1, OFD1, PBX1, PCDH7, PCF11, PDGFA, PDLIM4, PHF14, PHF3, PHGDH, PIK3R1, PKN2, PLEKHA1, PLIN5, PNISR, PNN, PNRC1, POLG2, PPIG, PPP1R10, PPP1R15B, PRP4K, PRRC2C, PRSS23, PSIP1, PTPRZ1, PURA, RASSF6, RBBP6, RBM25, RBM39, REL, RGS12, RILPL2, RIOK3, RNF19A, RNMT, RPL13, RPS19, RPS8, RSBN1L, RSL1D1, RSRP1, RUNX1, SERPINF1, SF1, SHH, SINHCAF, SKIL, SLC14A1, SLC1A5, SLC20A1, SLITRK6, SMC5, SMG1, SOD2, SON, SORL1, SOX2, SPG7, SPRY1, SQSTM1, SRGAP3, SRRM1, SRSF4, SRSF7, STAT3, STK17A, SYNE2, TAF1D, TCF25, TFDP2, THBS1, TIPARP, TLE4, TNRC6B, TP63, TPR, TRA2B, TRIM56, TRIM8, TTC19, TXNIP, U2SURP, UPF2, USP8, VAMP2, WAC, WASF2, WEE1, WLS, WSB1, XPC, YBX3, YME1L1, ZBTB20, ZFHX3, ZNF207, ZNF638, ZNF644

Column: Table_3.xlsx-VIM_epthelial_cells-gene
Caption: named each according to the most significantly expressed genes ( Figures 3A, B ; **Supplementary Table S3**)  Click here for additional data file
Genes (287): A2M, ACTA2, ACTG2, ACTN1, ACTN4, ADAMTS1, ADRA2A, AEBP1, AHNAK, AIP, ANO6, ANXA5, ANXA6, AOC3, ARHGAP10, ARHGEF17, ARL2, ARLN, ARPC1A, ARPC5, BCL6, BGN, BST2, C11orf58, C11orf96, C12orf57, CALD1, CARHSP1, CAV1, CAV2, CAVIN1, CAVIN3, CBX6, CCDC107, CCDC3, CCN1, CCN2, CD151, CD99, CEBPD, CHLSN, CHURC1, CIAO2B, CNBP, CNN1, CNN3, COL14A1, COL18A1, COL1A1, COL1A2, COL3A1, COL4A2, COL6A1, COL6A2, COX17, COX7A1, CPE, CRIM1, CRIP1, CRIP2, CRTAP, CRYAB, CSRP1, CSRP2, CUEDC2, CYB5R3, CZIB, DCN, DCTN3, DDAH2, DNAJB1, DNAJB4, DNAJC15, DSTN, DTWD1, EBF1, ECRG4, EDNRA, EFHD1, EGR3, EHD2, EID1, EMD, EMP3, ENAH, EPAS1, EPS8, ESD, F10, FAU, FHL1, FIS1, FLNA, FRZB, FTL, FXYD1, GNG11, GPNMB, GPRC5C, GSN, GSTM3, GUCY1A1, H3-3B, H4C3, HAX1, HCFC1R1, HMGB2, HNRNPH3, HSPA1A, HSPA1B, HSPB6, HYI, IAH1, ID2, ID3, ID4, IDS, IFI27L2, IGFBP5, IGFBP6, IGFBP7, ILK, INPP4B, IRAG1, IRF2BP2, ISYNA1, ITGA7, ITGA8, ITGB1, JAG1, KANK2, KLF2, KLF9, LAPTM4A, LBH, LEPROT, LGALS1, LHFPL6, LMO4, LMOD1, LPP, LTBP1, LUM, MAGED2, MAP1B, MAP3K20, MAP4, MAT2A, MCAM, MCRIP1, MEF2C, MFAP4, MFGE8, MGLL, MGP, MPC1, MPRIP, MRGPRF, MRPL32, MSN, MSRB3, MT1E, MT1M, MT1X, MT2A, MYC, MYH11, MYH9, MYL9, MYLIP, MYLK, MYO1C, NAP1L1, NAXE, NDRG2, NDUFAF3, NDUFB7, NDUFB8, NET1, NEXN, NFIB, NIBAN1, NME4, NOTCH3, NR2F2, NR3C1, NR4A1, NRGN, NT5DC2, NTRK2, OAZ2, PALLD, PARM1, PCSK7, PCYOX1, PDGFRB, PDLIM5, PDLIM7, PHLDA1, PHLDB2, PJA2, PKIG, PLAC9, PLEC, PLN, PLS3, POLR2F, PPP1CB, PPP1R12A, PPP1R12B, PPP1R14A, PRMT2, PSMC5, PTEN, PTK2, PTMA, PTMS, PTN, RAB34, RARRES2, RASL11A, RBPMS, RCAN2, RERGL, RGS16, RGS5, RHOA, RNASEH2C, ROCK1, RPL10, RPL18, RPL36AL, RRAD, RRAS, RTL8C, RUNX1T1, SBDS, SEPTIN7, SERINC1, SERPING1, SERPINH1, SH3BGRL, SLIT3, SOCS3, SOD3, SORBS2, SORBS3, SPARC, SPARCL1, SRSF5, SYNE1, SYNPO2, SYTL2, TACC1, TAGLN, TBX2, TCEAL4, TCF21, TCF4, TGFB1I1, TIMP2, TIMP3, TINAGL1, TLN1, TMEM256, TMSB4X, TNS1, TPM1, TPM2, TSC22D1, TSC22D3, TUBA1A, UBA2, UBB, UBE2K, UBXN1, UTRN, VAMP5, VCL, VIM, WDR1, XPNPEP2, YWHAQ, ZBTB38, ZEB2, ZFAND5, ZFP36

Column: Table_9.xlsx-Macrophage-gene
Caption: antigens, demonstrating their role in antigen presentation of humoral immunity ( Figure 6C ; **Supplementary Table S9**)  Click here for additional data file
Genes (169): A2M, AAK1, ABCA1, ADAM28, ADAP2, ADIRF, AGR2, ANKH, ANXA2, AP2A2, APOC1, APOE, ARHGAP18, ARL4C, ARL6IP1, ARRDC3, ATP1B1, BMP2K, C1QA, C1QB, C1QC, C3AR1, CALR, CCL3, CCL4L2, CD14, CD163, CD163L1, CD209, CD63, CD74, CD81, CD84, CD9, CHCHD10, CLDN4, COX7A2, COX8A, CSF1R, CST3, CTNND1, CTSB, CTSC, CTSL, CYB5A, CYFIP1, DAB2, DHRS2, DSTN, DYNLL1, EGR1, ELF3, ENG, F13A1, FABP5, FCGRT, FCHO2, FIS1, FOLR2, FRMD4B, FUCA1, GAA, GADD45B, GATM, GNAS, GOLGA4, GPR34, GSN, GYPC, H4C3, HES1, HEXA, HLA-DMA, HLA-DPA1, HLA-DPB1, HLA-DQA2, HLA-DRA, HLA-DRB1, HMOX1, HSPB1, ID1, IER2, IER3, IGF1, IK, IL18, ITM2B, ITPR2, JUN, KRT13, KRT19, LACC1, LAIR1, LDHB, LGMN, LILRB5, LIPA, LPAR6, LTC4S, MAF, MARCKS, MGAT4A, MGST1, MRC1, MS4A4A, MS4A7, MSR1, MT-ATP6, MT-CO1, MT-CO2, MT-CO3, MT-CYB, MT-ND2, MT-ND3, MT-ND4, MT-ND5, NCF4, NDUFA11, NDUFB3, NINJ1, NPC2, NRP1, NUCKS1, PCBD1, PDK4, PEBP1, PLD3, PLTP, PPDPF, PPIA, PRDX1, PSCA, PTMS, RB1, RGL1, RGS1, RGS10, RNASE1, ROMO1, RPL3, RPL35, RPLP0, RPS18, RPS4X, RPS6, S100P, SCAMP2, SELENOP, SLC40A1, SLC4A7, SLCO2B1, SNCG, SNRPD3, SPINK1, SPINT2, SPRED1, STAB1, TBCA, TCF4, TMEM176A, TMEM176B, TPT1, TTC3, TTYH3, TUBA1B, TXN, VSIG4, WWP1, ZFP36L1

Column: Table_9.xlsx-Monocyte-gene
Caption: antigens, demonstrating their role in antigen presentation of humoral immunity ( Figure 6C ; **Supplementary Table S9**)  Click here for additional data file
Genes (898): ABHD5, ABTB1, ACAP2, ACOT9, ACSL1, ACSL4, ACTB, ACTN1, ACTR2, ACTR3, ADA2, ADAM10, ADAM17, ADAR, ADCY7, ADD3, ADGRE2, ADGRE5, ADPGK, ADSS2, AFF4, AFTPH, AGFG1, AGTPBP1, AGTRAP, AHNAK, AKAP13, AKNA, ALDH1A1, ALDH2, ANKRD13D, ANKRD44, ANP32A, ANP32B, ANPEP, ANXA1, ANXA11, AOAH, AP1S2, APAF1, APBB1IP, APLP2, APOBEC3A, APOBR, APOL6, AQP9, ARAP1, AREG, ARHGAP26, ARHGAP30, ARHGAP45, ARHGAP9, ARHGEF1, ARHGEF40, ARID1A, ARID4B, ARIH1, ARL4A, ARL5B, ARL8B, ARPC1B, ARPC4, ARRB2, ASAH1, ASAP1, ASGR1, ATF3, ATG12, ATG16L2, ATG2A, ATG3, ATP11A, ATP1B3, ATP2B1, ATP5F1E, ATP5MJ, ATP6V0D1, ATP6V1B2, AZI2, AZIN1, BACH1, BASP1, BAZ1A, BAZ2B, BCL2A1, BCL6, BIN2, BIRC2, BIRC3, BIRC6, BLOC1S1, BLOC1S6, BNIP2, BNIP3L, BOD1L1, BRI3, BST1, BTG1, BTK, C11orf58, C19orf38, C1orf162, C5AR1, C9orf72, CALCOCO2, CAP1, CAPN2, CAPNS1, CAPZA1, CARD16, CARD8, CARS2, CASP1, CASP4, CAST, CAT, CCDC69, CCDC88B, CCND3, CCNH, CCNI, CCNL1, CCNY, CCPG1, CCRL2, CD1D, CD300E, CD300LF, CD33, CD36, CD37, CD44, CD48, CD52, CD53, CD55, CD83, CD93, CDA, CDC40, CDC42EP3, CDC42SE1, CDK13, CDKN1B, CEBPB, CEBPD, CELF1, CELF2, CERT1, CFLAR, CFP, CH25H, CHCHD5, CHD1, CHD2, CHMP1B, CHP1, CHST15, CIMAP1B, CIRSR, CITED2, CKAP4, CLEC12A, CLEC4A, CLEC4E, CLEC7A, CLK1, CMIP, CMTM6, CNBP, CNIH4, CNPY3, COPA, COPS2, CORO1A, COTL1, CPD, CPPED1, CR1, CREB5, CREBBP, CREBRF, CRIP1, CRISPLD2, CRTAP, CRYBG1, CSF2RB, CSF3R, CSGALNACT2, CSK, CSNK1D, CSRNP1, CSTA, CTDSP1, CTNNB1, CTSS, CUX1, CWC25, CXCL2, CXCL8, CXCR4, CYB5R4, CYBB, CYLD, CYP1B1, CYRIA, CYRIB, CYTH1, CYTH4, CYTIP, DAPP1, DAZAP2, DCP2, DCTN3, DDX17, DDX21, DDX3X, DDX60L, DEK, DENND10, DENND3, DENND5A, DGKZ, DHRS7, DIAPH1, DIAPH2, DICER1, DMXL2, DNAJA1, DNAJB1, DNAJB6, DNAJC7, DOCK2, DOCK5, DOCK8, DOK2, DOK3, DPYD, DUSP1, DYNC1LI1, EEF2, EHD1, EIF1, EIF3A, EIF3L, EIF4A3, EIF4E3, EIF5, ELF1, ELF2, ELL2, ELOB, ELOVL5, EMILIN2, EMP3, ENO1, ENTPD1, ENY2, EP300, ERAP2, ERBIN, EREG, ERICH1, ETF1, ETS2, EVI2A, EVI2B, EWSR1, FAM111A, FAM120A, FAM204A, FBXL5, FCAR, FCER1G, FCN1, FERMT3, FES, FGD4, FGR, FKBP1A, FKBP5, FLI1, FLII, FLNA, FLOT2, FMNL1, FNDC3B, FNIP1, FNIP2, FOS, FOSB, FOSL2, FOXN2, FOXO3, FPR1, FRAT2, FRG1, FRY, FTH1, FUS, FXYD5, FYB1, FYN, FYRD1, G0S2, G6PD, GABARAPL1, GAPDH, GAS7, GASK1B, GCA, GDI2, GGNBP2, GIMAP4, GIMAP7, GIMAP8, GIT2, GK, GLIPR1, GLIPR2, GLRX, GLTP, GLUL, GMFG, GNA13, GNAI2, GNAI3, GNAQ, GNB2, GNS, GPBP1, GPCPD1, GPSM3, GRB2, GRINA, GRK2, GSTK1, H3-3A, HACD4, HAPSTR1, HBEGF, HBP1, HCAR2, HCK, HCLS1, HCST, HECA, HIF1A, HIPK1, HIPK3, HK1, HLA-A, HLA-B, HLA-C, HLA-F, HMGB2, HNRNPA3, HNRNPU, HOOK3, HRH2, HSD17B11, HSP90AA1, HSPA1A, HSPA1B, HSPH1, ICAM1, ICAM3, IFI30, IFITM2, IFRD1, IGF2R, IL17RA, IL1B, IL1RN, IL6R, INPP5D, INTS6, IQGAP1, IQGAP2, IQSEC1, IRAK3, IRF1, IRS2, ISG15, ITGAL, ITGAM, ITGAX, ITGB2, IVNS1ABP, JAK1, JAK2, JAML, JARID2, JDP2, JMJD1C, JMY, JOSD1, KAT6A, KCNE1, KCNE3, KDM2A, KDM5A, KDM6B, KIAA0319L, KLF13, KLF2, KLF4, KLF6, KLF7, KLHL8, KMT2C, KYNU, LACTB, LAMTOR4, LAPTM5, LAT2, LCOR, LCP1, LCP2, LEPROTL1, LGALS1, LGALS2, LILRA2, LILRA5, LILRB1, LILRB2, LILRB3, LIMD2, LIMS1, LITAF, LMO2, LPCAT1, LPGAT1, LRCH4, LRRC25, LRRFIP1, LRRK2, LSM6, LSP1, LST1, LTA4H, LY6E, LYN, LYST, LYZ, MACROH2A1, MANBA, MAP1LC3B, MAP2K1, MAP2K3, MAP3K1, MAP3K11, MAP3K2, MAP3K3, MAP3K8, MAP4K4, MAPK1, MAPK14, MAT2A, MBNL1, MBOAT7, MBP, MCL1, MCOLN1, MDM2, MDM4, MED13, MED13L, MEFV, MEGF9, METTL9, MGAT1, MICU1, MID1IP1, MIER1, MIS18BP1, MKRN1, MLXIP, MNDA, MOB3A, MPEG1, MPP1, MSL1, MSL3, MSN, MSRB1, MT2A, MTPN, MX2, MXD1, MYADM, MYCBP2, MYD88, MYH9, MYLIP, MYO1F, MYO1G, N4BP2L2, NAAA, NABP1, NACC2, NADK, NAGK, NAMPT, NAPA, NBPF14, NBPF19, NCF1, NCF2, NCOR1, NELFE, NFAM1, NFE2L2, NFIL3, NFKB1, NFKBIZ, NHERF1, NHSL2, NIN, NIPBL, NLRP1, NLRP3, NMI, NONO, NOTCH2, NPEPPS, NR3C1, NR4A2, NR4A3, NRGN, NSD1, NSD3, NSMAF, NUDT16, NUMB, NUP214, NUP58, OAZ1, OSBPL8, OSCAR, OSER1, OSM, PABPC1, PAFAH1B2, PAK1, PARP14, PCBP1, PCNX1, PDCD6IP, PDE4B, PECAM1, PELI1, PER1, PFDN5, PFKFB3, PGAM1, PGD, PGK1, PGLS, PHACTR1, PHC2, PHF20, PHF20L1, PHF21A, PHIP, PICALM, PILRA, PKN2, PLAUR, PLBD1, PLEK, PLEKHB2, PLIN2, PLIN3, PLP2, PLSCR1, PLXNC1, PNPLA8, PNRC1, POLE4, POLR1D, POLR1F, POU2F2, PPIF, PPM1F, PPP1CB, PPP1R10, PPP1R12A, PPP1R15B, PPP1R18, PPP2CA, PPP2R5A, PPP4R3A, PRAM1, PRKACA, PRKAG2, PRKCB, PRKCD, PRMT9, PRR13, PSEN1, PSMB10, PSMB8, PSMB9, PSME1, PSME2, PSTPIP1, PSTPIP2, PTBP3, PTEN, PTGER4, PTGS2, PTK2B, PTP4A2, PTPN12, PTPRC, PTPRE, PURB, PYCARD, PYGL, QSOX1, RAB11FIP1, RAB1A, RAB20, RAB27A, RAB31, RAB3D, RAB5IF, RABGAP1L, RAC2, RAF1, RAP1B, RASSF2, RASSF3, RASSF5, RB1CC1, RBM3, RBM39, RBP7, RCSD1, RESF1, RETN, RGS18, RGS19, RGS2, RHOA, RHOB, RHOG, RILPL2, RIN3, RIOK3, RIPK2, RIPOR2, RIT1, RNASEK, RNF13, RNF130, RNF144B, RNF149, RNF166, RNF213, RNF24, ROCK1, RPL7, RPS6KA1, RPS9, RSBN1L, RSRP1, RTN3, RXRA, RYBP, S100A10, S100A12, S100A4, S100A6, S100A8, S100A9, S1PR4, SAMSN1, SAP30, SASH3, SAT1, SBF2, SCAND1, SCIMP, SCPEP1, SDCBP, SEC14L1, SEC22B, SECTM1, SELL, SELPLG, SEMA4D, SEPTIN9, SERINC3, SERP1, SERPINA1, SERPINB1, SETX, SF3B1, SH3BGRL3, SH3BP2, SH3GLB1, SH3KBP1, SHKBP1, SHOC2, SIK3, SIPA1L1, SIRPB1, SKAP2, SLA, SLC11A1, SLC15A3, SLC16A3, SLC20A1, SLC24A4, SLC25A37, SLC2A3, SLC31A2, SLC36A4, SLC38A10, SLC38A2, SLC3A2, SLC43A2, SLC6A6, SLC71A2, SLC7A7, SLCO3A1, SLTM, SLU7, SMAD2, SMAP2, SMCHD1, SMG1, SNAI1, SNX10, SNX17, SNX27, SOCS3, SOD2, SORL1, SOS2, SP100, SP110, SP3, SPAG9, SPATA13, SPECC1, SPEN, SPG11, SPG21, SPOP, SPTLC2, SPTY2D1, SQOR, SQSTM1, SRA1, SRGN, SRPK2, SRSF3, SSH2, STAT1, STAT2, STAT3, STAT6, STK10, STK17B, STK38, STK4, STMP1, STX10, STX11, STXBP2, STXBP3, SULF2, SULT1A1, SUN2, SUPT4H1, SYAP1, SYK, TACC1, TAGAP, TALDO1, TANK, TAOK1, TAPBP, TBC1D1, TBL1X, TCIRG1, TES, TET2, THBS1, THEMIS2, TKT, TLE3, TLE4, TLR2, TLR4, TLR8, TMEM154, TMEM167A, TMEM170B, TMEM33, TMF1, TMSB10, TMX4, TNFAIP2, TNFAIP3, TNFRSF14, TNFRSF1B, TNFSF10, TNFSF13B, TNRC6B, TPM3, TPP1, TRAF3IP3, TREM1, TRIM38, TRIM56, TRMT1, TSC22D3, TSPAN14, TSPO, TTC7A, TUBA1A, TUBA4A, TUT7, TXNIP, TYMP, TYROBP, UBA52, UBALD2, UBE2B, UBE2D1, UBE2D3, UBE2G2, UBE2J1, UBE2L6, UBE2R2, UBQLN1, UBR4, UBXN11, UPP1, USP10, USP15, USP3, USP36, USP4, USP48, UTRN, VAMP2, VAMP5, VAPA, VASP, VCAN, VCL, VEGFA, VIM, VMP1, VNN2, VPS37B, VSIR, WAC, WARS1, WAS, WASHC2C, WASHC4, WDR26, WDR82, WIPF1, WSB1, WTAP, XAF1, XBP1, XRN1, XRN2, YPEL5, YTHDC1, YTHDF3, YWHAB, YWHAZ, YY1, ZBED11, ZBTB1, ZBTB16, ZDHHC20, ZEB2, ZFAND5, ZFP36, ZFP36L2, ZFYVE16, ZNF106, ZNF207, ZNF281, ZNF331, ZNF385A, ZSWIM6, ZYX

Column: Table_9.xlsx-Decentric-gene
Caption: antigens, demonstrating their role in antigen presentation of humoral immunity ( Figure 6C ; **Supplementary Table S9**)  Click here for additional data file
Genes (235): ABI3, ACTG1, ADAM19, ADAM8, AHI1, AP2S1, ARHGDIB, ARPC3, ATP5MC1, ATP5MG, AXL, BCL2, BCL2L11, BIN1, BUD23, C1orf54, CALHM6, CBX3, CCDC6, CCL4, CCNB1IP1, CCND1, CD1C, CD1E, CD207, CD86, CDC37, CDK2AP2, CDV3, CFL1, CIB1, CIITA, CLEC10A, CLTB, CNN2, COMMD6, COPB1, COX5A, COX6C, COX7C, COXFA4L3, CPNE3, CPVL, CSF2RA, CST7, DBI, DBNL, DCXR, DNAJC15, DNAJC4, DNAJC8, DNASE1L3, DRAP1, DUSP2, DUSP5, EEF1B2, EIF5A, ERCC1, ETV3, FAM162A, FAM89B, FAU, FCER1A, FCGR2B, FILIP1L, FLOT1, GABARAPL2, GPAT3, GPR160, GPR183, GPRIN3, GTF3C6, HAVCR2, HIC1, HINT1, HLA-DMB, HLA-DOA, HLA-DQA1, HLA-DQB1, HLA-DQB2, HLA-DRA, HMGN1, HMGN2, HPS5, IDH2, IFT20, ITM2C, JPT1, KCNK6, LAGE3, LRRK1, LTB, LY86, MAFF, MAGOH, MED29, METRNL, MLF2, MRPL47, MRPL55, MRPS15, MT-ND6, MYL12A, MZT2A, MZT2B, NAP1L1, NBDY, NCOA7, NDRG2, NOPCHAP1, NPM1, NSA2, NUCLEOLIN, NUDT1, PA2G4, PDP1, PFN1, PKIB, PLAC8, PLD4, PPA1, PPHLN1, PPP1R14A, PRCP, PRMT1, PRRC2A, PTMA, PTRHD1, RACK1, RBIS, RBPJ, REST, REV3L, RGCC, RGS11, RHOC, RNASE6, RPL10, RPL10A, RPL11, RPL12, RPL13, RPL13A, RPL14, RPL15, RPL18, RPL18A, RPL19, RPL22, RPL23A, RPL24, RPL26, RPL27, RPL27A, RPL28, RPL29, RPL30, RPL31, RPL32, RPL34, RPL35A, RPL36, RPL36A, RPL37, RPL37A, RPL38, RPL39, RPL4, RPL41, RPL5, RPL6, RPL7A, RPL8, RPL9, RPLP1, RPLP2, RPS11, RPS12, RPS13, RPS14, RPS15, RPS15A, RPS16, RPS19, RPS2, RPS20, RPS21, RPS23, RPS24, RPS25, RPS27, RPS27A, RPS29, RPS3, RPS3A, RPS5, RPS7, RPS8, RPSA, RTF2, RTRAF, RUNX3, SEC61B, SEPTIN6, SERF2, SERPINB9, SFT2D2, SIGLEC10, SINHCAF, SKIL, SLAMF7, SLC38A1, SMC5, SMCO4, SNRPF, SNRPG, SPN, STK17A, SUB1, SUMO3, SYNGR2, TAF10, TAGLN2, TAMALIN, TBC1D9, TCOF1, TMEM107, TMEM14C, TMSB4X, TNF, TOMM7, UBL5, UVRAG, VKORC1, YWHAH

Column: Table_5.xlsx-Sheet1-Table_S5_Gene_sets_used_for_monocle_analysis
Caption: markers of superficial epithelial cells decreased along the trajectory ( Supplementary Figure 2E ; **Supplementary Table S5**)  Click here for additional data file
Genes (23): BTLA, CCR7, CD27, CD3E, CD40LG, CD47, CD69, CTLA4, EOMES, FASLG, GNLY, GZMA, GZMB, HLA-DRA, ICOS, IFNG, IL2RA, LAG3, LAMP1, PRF1, TNFRSF18, TNFRSF4, TNFRSF9

Column: Table_5.xlsx-Sheet1-Unnamed_1; Table_5.xlsx-Sheet1-Unnamed_3
Caption: markers of superficial epithelial cells decreased along the trajectory ( Supplementary Figure 2E ; **Supplementary Table S5**)  Click here for additional data file
Genes (8): CD160, CD244, CD274, CTLA4, HAVCR2, LAG3, PDCD1, TIGIT

Column: Table_5.xlsx-Sheet1-Unnamed_2
Caption: markers of superficial epithelial cells decreased along the trajectory ( Supplementary Figure 2E ; **Supplementary Table S5**)  Click here for additional data file
Genes (25): BTLA, CCR7, CD27, CD3E, CD40LG, CD47, CD69, CD8A, CD8B, CTLA4, EOMES, FASLG, GNLY, GZMA, GZMB, HLA-DRA, ICOS, IFNG, IL2RA, LAG3, LAMP1, PRF1, TNFRSF18, TNFRSF4, TNFRSF9

Column: Table_5.xlsx-Sheet1-Unnamed_4
Caption: markers of superficial epithelial cells decreased along the trajectory ( Supplementary Figure 2E ; **Supplementary Table S5**)  Click here for additional data file
Genes (512): ABCB9, ABRACL, ACOT13, ADAM10, ADI1, AGA, AK2, AK3, AKR1A1, ALG14, ALG5, ANAPC11, APOBEC3G, APRT, AQP3, ARF4, ARFGAP3, ARL5A, ASB3, ASNS, ATOX1, ATP1B3, ATP5IF1, ATP5MC1, ATP5ME, ATP5MF, ATP5MG, ATP5PB, ATP5PF, ATP5PO, ATP6AP2, ATP6V1D, B2M, BACC1, BACH1, BBIP1, BET1, BOLA2, BOLA3, BST2, BUD23, C1GALT1C1, C1orf50, C21orf91, C8orf76, CALML4, CALR, CANX, CARHSP1, CASP3, CAV1, CCDC117, CCDC167, CCDC32, CCDC59, CCNC, CCR2, CD38, CD58, CDKN3, CENPN, CENPW, CERK, CHAC2, CHCHD1, CHCHD2, CHMP6, CISD2, CITED2, CKLF, CKS2, CLDND1, CLPTM1, CLPTM1L, CMC2, CNIH1, CNIH4, CNPY2, COA1, COMMD1, COMMD3, COMMD4, COPB1, COX16, COX17, COX5A, COX5B, COX6A1, COX6C, COX7A2, COX7A2L, COX7B, COX8A, COXFA4, CRELD2, CREM, CRLS1, CTCFL, CYC1, CYP20A1, DAD1, DCTN6, DDOST, DEF8, DERA, DERL2, DNAJB11, DNAJB9, DNAJC3, DPM3, DRAP1, DSTN, DUSP23, DUSP5, DYNLL1, EAF2, EBAG9, EBNA1BP2, EBPL, EDEM2, EED, EEF1B2, EEF1E1, EIF1AX, EIF4A1, ELL2, ELOB, ELOC, EMC3, EMC4, EMC6, EMC7, ENSA, ENY2, ERLEC1, ETF1, EVI2A, EZH2, FABP5, FAM193B, FBXW7, FIS1, FKBP11, FKBP1A, GCSH, GFPT1, GGH, GINS2, GLMP, GLRX, GLRX2, GLRX5, GMFG, GMNN, GPX1, GSTO1, GSTP1, GTF2A1, GTF2A2, GTPBP8, GUK1, H1-2, H1-4, H1-5, H2AC12, H2AC13, H2AC14, H2AC17, H2AC18, H2AC19, H2AC20, H2AC21, H2AC25, H2AC4, H2AC7, H2AC8, H2AJ, H2AZ1, H2BC11, H2BC12, H2BC14, H2BC17, H2BC3, H2BC9, H3C1, H3C11, H3C13, H3C14, H3C15, H3C2, H3C3, H3C4, H3C7, H3C8, H4C1, H4C11, H4C12, H4C13, H4C14, H4C15, H4C16, H4C2, H4C3, H4C5, H4C6, H4C8, H4C9, HAX1, HEBP2, HERPUD1, HIBCH, HIGD1A, HM13, HMGB2, HMGN3, HSH2D, HSP90B1, HSPA13, HSPD1, IFI27L1, IFI27L2, IFNAR2, IFT20, IGLL1, IMP4, INTS13, IRF4, ISG20, ITGAE, ITM2C, JCHAIN, JTB, KDELR1, KDELR2, KLHL14, KLHL5, KRTCAP2, LARP1B, LDHA, LGALS1, LGALS3, LRR1, LSM3, LSM5, LTAP1, MAGEH1, MAN1A1, MANEA, MANF, MBNL2, MCEE, MCTS1, MCUR1, MGAT2, MGAT4A, MGST2, MIF, MIX23, MMADHC, MND1, MORF4L2, MPC1, MPC2, MRPL14, MRPL18, MRPL22, MRPL23, MRPL27, MRPL32, MRPL36, MRPL37, MRPL41, MRPL45, MRPL48, MRPL51, MRPL53, MRPL58, MRPS15, MRPS17, MRPS24, MRPS28, MRPS31, MRPS33, MTDH, MTX2, MYDGF, MYL6, MZT1, NAA38, NCBP2, NDFIP2, NDUFA1, NDUFA11, NDUFA13, NDUFA2, NDUFA7, NDUFA9, NDUFAB1, NDUFAF2, NDUFB10, NDUFB11, NDUFB2, NDUFB3, NDUFB4, NDUFB6, NDUFB7, NDUFB8, NDUFB9, NDUFC1, NDUFS5, NDUFS8, NDUFV2, NET1, NHP2, NME1, NOP10, NOPCHAP1, NPM3, NSMCE2, NSMCE4A, NTAN1, NUCB2, NUDT5, NXT2, OAZ1, OSTC, P4HB, PARK7, PARPBP, PCLAF, PCNA, PDIA4, PDIA6, PEBP1, PERP, PGAM1, PHPT1, PIGF, PIGM, PIM2, PKHD1L1, PLAAT2, POLR2F, POLR2H, POMP, POP5, PPA1, PPIAL4A, PPIB, PRDM1, PRDX1, PRDX3, PRDX4, PRDX5, PREB, PRKAG1, PSAT1, PSMA1, PSMA3, PSMA4, PSMA5, PSMA6, PSMB2, PSMB3, PSMB4, PSMB6, PSMC2, PSMD14, PSME1, PSME2, PTS, PTTG1, PTTG2, RAB5IF, RABAC1, RAN, RANBP1, RBIS, RBX1, RHEB, ROMO1, RPA3, RPL23A, RPL24, RPL26L1, RPL27A, RPL34, RPL6, RPLP0, RPN1, RPN2, RPS21, RPS27L, RPS6KB2, RRAGD, SAR1B, SAT1, SCFD1, SCO2, SDF2L1, SEC11A, SEC11C, SEC13, SEC61B, SEC61G, SELENOK, SELENOS, SERF2, SF3B5, SF3B6, SFT2D1, SGK1, SIVA1, SLAMF7, SLC25A3, SLC25A39, SLC25A4, SLC33A1, SLC35B1, SLC39A8, SLC44A1, SLIRP, SNRPA1, SNRPD2, SNRPE, SNRPF, SNRPG, SPCS1, SPCS2, SPCS3, SRGN, SRP14, SRP19, SRP54, SRPRB, SSR1, SSR3, SSR4, STOML2, STT3A, STT3B, SUB1, SUCLG1, TDG, TENT5C, TEX30, TIMD4, TIMM23, TIMM8B, TMA7, TMCO1, TMED2, TMED7, TMEM141, TMEM147, TMEM14B, TMEM165, TMEM167A, TMEM179B, TMEM208, TMEM234, TMEM256, TMEM258, TMSB10, TNFRSF17, TOMM5, TOMM6, TP53INP1, TPRKB, TPST2, TRABD, TRAM1, TRAPPC2L, TRIB1, TRMT112, TSLIG1, TST, TUBA1B, TVP23B, TXN, TXNDC11, TXNDC12, TXNDC17, TXNDC5, TYMS, UAP1, UBA5, UBE2E1, UBE2G1, UBE2J1, UBE2T, UBL5, UNC50, UQCC2, UQCRB, UQCRFS1, UQCRH, UQCRHL, UQCRQ, VBP1, VDAC3, WARS1, WIPI1, XBP1, XRCC6, YIF1B, YIPF6, YWHAE, ZC3HAV1L, ZNF593, ZNG1F, ZNHIT1

Column: Table_5.xlsx-Sheet1-Unnamed_5
Caption: markers of superficial epithelial cells decreased along the trajectory ( Supplementary Figure 2E ; **Supplementary Table S5**)  Click here for additional data file
Genes (11): ANAPC1, ANAPC11, CCND2, CDC16, CDKN2D, PTTG1, TFDP1, TGFB1, YWHAB, YWHAH, YWHAZ

Column: Table_5.xlsx-Sheet1-Unnamed_6
Caption: markers of superficial epithelial cells decreased along the trajectory ( Supplementary Figure 2E ; **Supplementary Table S5**)  Click here for additional data file
Genes (5): KRT20, UPK1A, UPK1B, UPK2, UPK3B
